Paper: PMC4490614
Gene lists read by software from the paper's tables and supplementary files (Rummagene). Names were converted to human gene symbols, whatever the organism studied; row order is not kept.

Column: 12864_2015_Article_1479.pdf-6-Gene
Genes (40): C20orf96 DSPP C14orf39 MAGEA11 IFNL2 PKD1L3 CCL24 PDE4DIP HERC2 AP2A2 TPSG1 CSMD3 CTNNA2 RAP1GDS1 ASTN1 OR4C6 FAM186A IFNAR1 MUC2 CNTNAP3B CENPU ENPP7 FRK FOXO6 METTL21C DOCK3 ASMTL ALDH16A1 PCNX4 HLA-DRB1 C16orf96 EXOC6B HSD17B3 CD99 GMCL1 MTO1 RAB11FIP3 TBC1D3G DEFA1 TPSB2

Column: 12864_2015_1479_MOESM1_ESM.xlsx-Supplementary_Table_3-Unnamed_4
Genes (1552): CUL3 TUBGCP5 SLC25A6 YY1 PCDHA9 CYTH2 SDCCAG8 AMFR ZDHHC11 PTGS1 GXYLT2 C2CD2 CBX7 PLEKHA5 RFPL4A SLC26A9 HSPG2 APC2 NTM PPIAL4A PTX4 CNOT1 SPATS2L LTBR ADAMTS17 SLC35A3 APOL2 CCL4L2 RHD LRRC37A2 WRN TADA3 SOX14 COMMD3 FBLN7 SPIDR APOL1 LCMT1 OSBP2 OR6C74 GAGE12I DUSP22 SNTB2 OR4P4 P2RY8 TG TELO2 TCF4 VAC14 SUZ12 TUBB4B DTX2 MRPS6 SPDYE2 ASCL3 ANXA8L1 MALL CRLF3 SALL3 KAZN PDE4DIP LPA HLA-A PCDHA10 SBNO2 ZSWIM2 SLTM TMEM42 SMC1B TOMM7 STOX1 ARSD DLG2 CPB2 PRPF19 BCLAF1 CMIP FNBP4 OCLN CDH20 GAST RWDD4 PYGO1 IL3RA NACC2 ZNF582 NOTCH2 EMX1 TFG KLRC3 GABRB3 CIMIP2A SENP2 PLXNB2 CPEB1 KCNIP4 PAK1 CHL1 HGH1 PLXND1 OPN1LW PNPLA7 NBPF9 KCNA2 TRHR ZNF705D DMBT1 SFXN2 EFNA2 TMEM158 PKP3 FHOD3 TFAP4 MUC4 GAGE2D WASHC1 PPIAL4C OR2G6 DCP1B STK31 RET HMCN2 MXI1 GGTLC1 PNPLA6 RAB12 GAGE12E PPP2R5E AURKC SKA3 PRDM2 LIMK2 TRIOBP CACNA1C CEP72 PCSK6 SLC15A3 CFAP221 FLG2 COL21A1 CFAP43 CD163L1 HNRNPCL2 CDH2 PHC3 FKBP5 CCL4 PSG4 CCL3L3 ZSCAN21 CMTM8 RAPGEF5 PEX5L EPS8L1 RHPN2 TSLIG3B MBOAT4 BCAR3 LCE3B PRDM15 FOXO6 DYNLL1 MAP4K3 FSTL5 DBF4 RP1 ZNF618 PLCXD1 TCHH ANKLE2 SLCO1C1 GNB4 C20orf96 CILK1 LILRA6 CYP21A2 HEXA NOTUM NUTM2D KCNJ12 EIF3B GBP3 PSMA7 DOC2B GPR26 PLXNA1 PCNX1 RCC1L LRRC37A3 NEO1 CFC1 PFN2 EXOC1 TSPY10 FANK1 CCL3 FLG GALNT2 SRGAP2 ARHGEF5 ZNF714 SULT1A1 HLA-DRB1 C1R PRKD1 NCAM2 SFTPA2 HNRNPCL1 GOLGA6D DEFB104A FLVCR2 GRAMD1C RBM27 KCTD3 KLHL2 UTS2B TSPY2 UFM1 VCX3B AMY1A CDK11A SDE2 MEGF11 SPAG11B OR9G1 RORC SHROOM2 NBR1 AJM1 CDKL1 SLCO3A1 LRP1B WASHC2A USP17L1 TFEB TMEM14B PXDC1 PRB1 GNG8 PLEC PRSS3 OR4F16 MYOM1 PWWP2B JAG2 TTC9B PLPPR3 PEX13 FAM13A PTGER1 GNAQ AKR1C4 RELB CFC1B ADGRE2 STK39 VPS53 APBA1 JAZF1 SIPA1L3 BRCC3 PRKG1 TRIM73 GPSM2 SH3KBP1 CDHR2 BCO1 ASXL1 TSPY8 EFNB2 CLEC18B ARL17A DNAH8 PPFIBP2 CSTF2 FMNL3 MED1 SAA2 STEEP1 SLC12A2 ZC3H12C TYW1 FGD6 SOX12 SCN4B FAM174C ARID1A MRPS18A C2CD3 HTR7 ABL1 CAMK2A MRM3 NBPF12 HDGFL3 ANKH PLEKHD1 TBC1D3F CTRB2 TCERG1L HBG2 ZCCHC3 GAGE2E ARL13B KANSL1 ASCC3 TSC1 PIM3 ENPP7 CAPZB LRRC26 EDRF1 CCNE1 FBRSL1 GPD2 BRWD1 AIFM2 EBF4 PTPRN2 CNDP1 ZDHHC23 NPEPL1 DEFA3 DAB2IP POLR2J3 C16orf96 MACROD1 PPP1R13B SALL1 PDCD11 ZNG1B PLEKHA7 DNASE1L3 COMMD7 TNRC18 PPP2R3B KANK1 ACOT1 IFT81 TPSG1 CDC14B LOC102724971 GAGE2B SCNN1A RANBP1 ANO4 SCGB1C1 CLCC1 ADAMTS13 MUC6 PRR14L CIRBP RBMY1B AKR1C2 ZNF521 SIRAL2 GAGE2C TBC1D3 OR13C2 GAREM1 CLASP2 VPS13C FRG1 CCL24 FAM131C CCNF LPO LONRF2 DOCK1 BMI1 SPIRE1 ZAN IFNA16 OR2A1 MXRA8 AREG ST7 FRG2 PCLO TAGLN C14orf39 RWDD3 PMS2 RXRA SMYD2 SPEF2 ENPP1 NAT8 PPP4R1 WDR5 BEND7 MAGEC1 CAMK2G SLC35F1 SEC16B PSD3 CCDC59 CCDC171 HBG1 KRTAP5-1 URI1 CMTM4 ADAM32 MYO9B OTOA PTK2B OTOP1 ASAH2B RBMY1E STXBP1 ANKRD12 KAT8 DOCK6 APLP2 MBD3L5 PCSK7 CDK8 SPRR2E REPS2 MYO1B DCLK1 NBPF14 CCR5 ACTRT3 DOCK3 FAM171A2 CUX1 AMY2A LMTK3 EPPK1 OR4M1 SEC24B SFSWAP NHLRC3 MBD3L2 HPRT1 TLCD3A NIPBL ANKRD30A SMOX REL NR2F2 CEP290 NECAB2 OR4F3 CNOT2 MAP2K2 LOC391322 OTOGL H2AZ1 DGKD NR1D2 TLX1 CACNA1H MLF1 ZNF253 NBPF6 GPRC5D DENND4A FGF22 GOLGA6L6 NOMO1 ZNF169 MYOZ3 HELZ2 TTLL8 POTEB2 MAP1LC3B ZFTA PIK3C3 SEL1L2 UNCX CFI CTRB1 ARID4B ERAL1 ANKRD44 GNA12 CGRRF1 XRN2 IFNA7 NCS1 KRTAP4-7 MAZ RCAN1 FOCAD TMEM120B MBOAT1 BCL2 TM9SF3 KRTAP5-4 MBTD1 LRIG1 PITX1 OR2A7 NETO2 MACROD2 KCNH5 PKD1 TAS2R31 SNRNP70 ZNF415 TEX11 MACF1 POTEM FGFRL1 ITGA9 OR4C11 CACNA2D3 KLF13 KRTAP4-11 ZNF100 ARID1B ALDH16A1 RIPK1 CYSTM1 INTS3 CLCNKB KRT77 LDLRAD2 BCL2L13 EN2 ZNF493 PURG GNA11 POTEJ DDX4 MAFA TAPT1 SRPK2 MYH15 SH3RF3 DST TBCD NPAS3 POTEI HEG1 NEK11 PGA3 CAMSAP1 PARD3 ASTN1 NR2F1 PCNX4 OR52N1 CLIP4 ARRDC1 XPO1 ALPP SPTSSA CD24 KIF1B YTHDF1 CENPU CLEC2B C5 MAP2K3 SAMHD1 PPIAL4G TRIM71 GLB1L2 MUC20 ZNF443 KRTAP15-1 COPRS MDN1 PRB2 DCHS1 ADGRL1 FOXK2 OR4F29 ZNG1A PRSS1 FAM153A ZNF208 RGMA CCL4L1 CNTNAP3B GPR137B OR4K1 MED13 RACK1 OR2A42 SET NCF2 BEGAIN LCE3C NAA50 TPTE2 THEM5 CSF2RB DAZ1 TPSAB1 CDKN3 SQOR CDKN1C IGF2BP2 RANBP9 ASMTL CSPG5 TRIP11 SMURF2 AKAP17A KERA ZCCHC14 MMP23B MICA NLRP9 MIER2 CNOT10 RUMY4 GP1BA FBXO39 SLC12A7 MGAT4B CASP5 TDRP CFHR2 EMB LRP5 F13A1 KRT6B SLCO1A2 SMARCA5 EXOC6B TENM4 TAS2R19 MAP4K4 FZD6 DCUN1D1 PRKRA IMPA1 HORMAD1 FCGR2C ZNF717 SLC43A1 SLC3A2 GFOD1 ZNG1F PDE11A SULT6B1 CNTN5 SIRPA KLB KRT37 GFRA2 OR8U1 USP17L4 KLF16 WASHC2C ADGRG4 ECPAS CACNA1S MMP17 LUZP2 CSF2RA TNNT3 EML1 PARD3B MIDN ARHGAP23 AVPR1B GAS1 USP17L2 FLT4 DNAH14 LIPA KRTAP4-1 LIMS1 GALM CT45A3 DNA2 NBPF3 POLR2J VAV3 AQP7 GPR143 SOX1 TPGS1 CCDC178 ATP8B4 ZDHHC2 DHRS4L2 TRIM41 TPSD1 DLG1 TTLL7 FRAS1 NBPF11 TBC1D3C DSG2 DEPDC7 KLF2 CYP2D6 UPK3BL1 ANKRD26 HLA-C TMPRSS15 TAFA5 TMEFF2 NIPAL2 MYO5A AASDH RAN SOX8 FCGR3A GTPBP6 SUMO2 TRIM66 LMNTD2 PALM2AKAP2 RASA4B GALNT6 TUSC3 LRRC37A PRAMEF9 VSTM4 CSMD3 TGFBR1 PIP5K1C ARHGEF7 RIMBP3B FAM90A1 GEN1 CASZ1 MIB2 GHR SAA1 ACTB CFHR1 EFCAB5 DEFB130A TAS2R43 ITGBL1 ZNF595 TTC3 CSF3R KRTAP4-12 GGTLC3 DDX60 IFITM1 NPAS2 NOMO3 RSL1D1 ZNF701 FAM171A1 DEFB103B POTEB MATR3 GRIN2D MAP3K10 RNF123 NBPF10 ZP4 CDK11B TSPY1 CRLF2 TRNT1 RAPGEF1 GSTA1 NLRP11 SNX9 PRAMEF8 PXMP2 RB1 KIF15 PKDCC SMARCA2 ITIH5 OR4K5 MELTF TIMM21 IL32 PIAS2 XIRP2 CUEDC1 LDB2 PCDHA11 SOS2 CD109 KLRC1 NFU1 DEFB104B COL11A1 HSD17B3 PELI2 SPATA31C1 POLE ERCC4 FGF12 DACT3 HIP1R NBPF15 CTBP1 SLC9B1 CASTOR2 TBR1 BTAF1 LPAR6 OR5H15 FAM163B SLC24A5 SLC6A8 EDC3 RPS17 TSSC4 DPYSL2 ABLIM2 IFT25 GRIA4 CCDC144A ALDH9A1 SHOX CNTNAP4 AAK1 ITPR2 AUTS2 CRYZL1 LEPROTL1 TDG RBMY1A1 RPS6KA5 NKX6-2 PPP3R1 SYCP2L NPIPB3 RHCE ZBTB18 NBEA PRR20D EVPLL OR6Q1 MACO1 RAET1L RASAL3 KRTAP7-1 GMCL1 EFCAB6 NPTXR LONRF1 HP ZNF468 ZBTB14 PAFAH1B2 GSTT1 SIRPB1 KDM7A TCFL5 LPCAT1 OR4F5 EXO5 SH3GLB2 APOL4 PIGK ADCK5 NOS3 HERC3 LTBP1 DERL1 PGA4 TAF4 SAMD1 KIR2DL3 H1-10 FCGBP TTN GNAS SPOCK1 NUFIP2 MESD CREB3L2 SSBP3 REEP3 NRARP ILKAP HERC2 GPR42 AFF2 UTF1 SON ATP7A OR4N4 KDM2A HLA-DQB1 KIR2DL4 AGAP4 EVX2 IGF2R APOBEC3B GRID1 PRAMEF19 DHRSX GPHRB AOPEP ZNG1E MTNR1A DAGLB RAB11FIP3 ZNF761 SPATA31A3 SLC44A1 DTD1 RGPD1 RNASE3 TRMT10A AJAP1 IFNL2 CARM1 LEPR LIPI CLPS TP53BP2 MYO5C MAP3K3 HPR TP53BP1 FSBP SP3 TFCP2 UBTD2 CHD2 STAG2 AHNAK2 USP17L29 PRAMEF15 RBMY1D PRAMEF10 TRMT1 OR4F21 MTERF4 DDX5 PPM1M FHIP2A DRG2 ZNF264 ANP32B PTGR3 HEY1 FNIP2 FBXW5 LVRN VEGFB TASP1 BCL11A HMGB1 CELA3A FFAR3 DOK6 PUS10 PRIM2 NALCN GTF2IRD2B GAGE12G METTL21C BTNL3 TMEM87B RASA4 KRTAP4-16 CCL3L1 JADE3 PKD1L3 NBPF20 PRDM10 EEF1E1 PPIP5K1 OR11H1 THAP4 KIR3DL2 AQP12A CYP2A7 HLA-B PPP2R5C KIAA1671 NACA NOC4L RASIP1 TBC1D32 RBPJ SF3B3 AMOTL2 COL18A1 PIK3R4 IGF2 USP7 SMC6 ERO1A PTPRC PRAMEF17 NBPF1 PPM1D GOLGA6A DCDC2C PI4KA IGF1R TRPM5 CUX2 CNOT6L MTA1 ASTE1 KPNA7 DNAH10 CELA3B COP1 SYVN1 GCM2 NELFCD CFHR3 ENTREP2 LSM14B TYRO3 CALM2 RBFOX2 SP9 OR51A4 CD5 PARP6 GPC1 AK2 SLC66A2 TBC1D3G GRID2IP GSTM1 CHIC1 LRRIQ1 FAM120AOS DPP6 ERBB4 IFT140 LRP3 RUFY3 DENND5B SLK PADI2 GRK5 SIK1 RNF157 CELF4 RABGGTA ING5 DEFB108B SLC35E2B TBCE BOLA2 FAM25C OR10G9 NOX4 PSMC3 IMPG1 FOXI3 FNDC3A CRPPA OLA1 ZNF615 TUBA3E DLX6 CUBN CEP95 ASMT SPDYE6 PTPRU AFDN KRTAP9-8 SSBP2 EIF5 PRKACA IL17D GSC2 SAMD13 USP18 PBX3 PRR20A USP34 PLIN4 DMRTB1 USP17L27 ASAH1 ZNF519 XG LOXHD1 CABP7 MBD2 ATP6AP1 TAS2R46 DEFA1B ANKRD20A1 ZNF578 C4A TLN2 ZNF276 TRIM64 PIGQ MYO16 OR5M11 KIAA1549L NOL10 FAM186A GRHL1 HLA-DRB5 NADK2 CDC42BPB ETV4 VWF ZNF346 ZDHHC5 PABIR2 AGAP1 SCUBE1 VIPR2 POLR2J2 TMEM40 INSIG1 B4GALNT3 C8G TNC NFATC1 IFNAR1 TNXB FGF14 MRGPRX1 GTF2A1 GSTT2 GAGE12H CACNA1I MCTP2 PCDHA12 TPSB2 MCM2 SUN1 BRSK2 KRT6C CRNKL1 TMEM237 MRPL42 PRAMEF22 SCN2A MAGIX DEFA1 RFC1 DPP3 KAT6A GOLGA8G B4GALNT4 NEBL KIR3DL1 HNRNPUL2 OR4C3 IFNA4 KIF2C LRRC75A CTBS DNAI4 MN1 PGM2 HLA-DQA1 MIGA1 BSN EPB41L2 ORC1 TMEM121B ATF3 CD99 SHISA6 PRPS2 B4GALT6 OR52N5 AIG1 WSB2 PDXP NFRKB CCND1 EZR RLF SCTR CLPSL1 BHLHE41 BLOC1S5 UBN2 PI4K2B GIMAP6 PSG9 UBAC2 SS18L1 MKNK2 STK32C IDE FBLIM1 EXD3 CES1 TMEM200C GAGE13 SYT7 MEX3D GET4 CCDC62 FERMT2 MUC2 NOL4L KCNN3 DDRGK1 GSN MGAM AKAP13 CYP2A6 ADGRB3 FAM78B KIR2DS4 OR8B3 C9orf153 SIGLEC15 COL24A1 NUDCD3 CYS1 CXADR METRNL HSD17B7 WNT4 OR4N2 ADARB2 UNC13B CTNNA2 CHST8 EPC1 HTR5A HDAC2 SHANK1 RBPMS2 SLC5A10 CCDC110 VPS13A KCMF1 ZNF431 EVI5 CCT3 BTBD6 NUP210 ZNF43 QKI HCN4 TRIM28 CDCA8 ARHGAP15 RPS9 PDGFA ANKRD36B OR52N4 CLIC6 SIDT2 PXK C4B TBX1 NBN EFCAB7 R3HDM1 E2F2 MTX2 RAP1GDS1 KIR3DL3 SLC25A46 GH2 NF1 PUSL1 TRAF3IP3 FZD8 ABI1 LILRB3 ATRNL1 AGO2 NKAIN2 HCN2 SLC37A3 VCX2 LAMC2 PRR21 ORM2 CR1 PLEKHO1 DNAH11 MCM3AP LMX1B NAA25 ARX MAPKAPK2 IFI16 KLF11 DNAI7 DCTD TNS3 CCNC ARFGEF3 KRTAP4-9 SLC16A3 KMT2C RASA3 OR4K2 VAPA PIK3C2G SLX1B HECTD1 DCBLD1 SASH1 HPS3 LANCL2 BCL11B GANC DNMT1 ADAMTSL2 RRBP1 OR4C45 TOX3 DYRK2 FOXA1 KRT38 SOBP KCNMA1 ZEB1 BOLA2B PCDH11X SLC13A4 NRDE2 APCDD1 ROBO1 MMD2 MTO1 GART WNT11 POPDC2 GLOD4 SEC22B METTL15 SLC24A3 KCNK9 NETO1 PITPNB PTCHD1 RSPH1 USP12 UNC13C ADAM17 DLC1 TLN1 VAV2 PDPR PRAMEF20 XKR3 FUT9 PDXDC1 NLRP3 CASP8AP2 ROCK2 CDH4 DPY19L1 ARL17B MUC16 FOXD1 SULT1A4 NKX2-4 TSPY4 STXBP3 FBXO45 PSMB7 TSPY3 AKR1C1 TMLHE LRBA DPEP1 ADPRHL1 POGK SPACA9 CLMN PHF10 ZNF805 TMEM64 HES6 SPINK14 ZNF318 ASXL3 ASTN2 BAIAP2 LRP2 PATJ SNED1 ZDHHC14 KANK3 MCM10 PGA5 POTEH IFNA17 POTED FANCD2 E2F5 NPR1 CDH7 TBC1D3H PEAK1 HRNR PLCB2 PRR20B POLN ACLY SIM2 PACS2 ACAP3 OR4Q3 PTOV1 BTNL8 PAK2 GOLGA6L1 CST1 CCDC88C MAGEA11 TNRC6A NRG2 NELFE RPGRIP1 OR4C6 TRERF1 NEURL1 USP25 FRK BAIAP2L1 BMP2K GNL3 PHF13 AGRN CDK2AP1 TPD52L2 NT5DC3 MAP3K7 DSPP NOXA1 CLCN6 AFG2A ATG4B SPATA13 CCNY KRTAP5-2 NFIA CDYL2 RGPD4 WEE1 DGKH MYH10 NXN CAPS2 FBN2 USF2 CTXN1 CPEB2 RASA2 LMBR1 ALDH1A3 CELF2 TM4SF19 DDT ABCA8 CNTN4 TMEM63C GRM5 PSG5 CAMP LRRC1 GSTT2B LCE2C PITPNA AP2A2 GSK3A DDTL BMP3 LRR1 KLRC2 TJP1 UGT2B28 IFNL3 SMURF1 SOX18 GOLGA4 OGFR SLC39A13 MEI1 ALKAL2 CHSY1 RNF145 KRTAP4-8 MUC19 HEATR4 LILRA3 NFIB PRR20C APOBEC3A AQR BCL7A RAB28 CRAMP1 CFAP90 ADAMTS20 GUCY1A2 SEC24C PTBP1 RGPD3 OR4S2 SMAD3 MTUS1 LTB SH3PXD2B NOTCH1 SIK3 SKIDA1 GDPGP1 CDYL ULK1 PCMTD1 DBX2 CELA2A APEX1 TDRD9 COL5A1 KHSRP DAZ3 CRTAC1 PALM DMWD ID4 WWC1 EHMT1 NIPA1 PRR20E WHR1 CCDC172 ONECUT3 RPL9 ANO9 ALG1L2 GAGE12D SLC15A4 VPS9D1 ZMAT5 CACNA1B COL4A2 PJA2 YAF2 MICB POLR3E OR2T4 TCAF2 GTF2H2C SFTPA1 EP300 URB1 RAD54B TNPO1 CRCP PRAMEF6

Column: 12864_2015_1479_MOESM1_ESM.xlsx-Supplementary_Table_3-Unnamed_5
Genes (818): PPFIBP2 APOL2 ASAH1 CNTNAP4 PDGFA URI1 LRIG1 ITGBL1 CENPU LSM14B LPAR6 OTOA EP300 ZMAT5 TG TAS2R31 CNTN5 CMTM4 IL32 TPGS1 CCL3 ACTRT3 AP2A2 RSL1D1 DOCK1 ZNF43 TNRC6A GALNT2 PPM1M ST7 TRMT10A SKA3 SNX9 ARID4B MYO16 EDRF1 MELTF PTPRC EXOC1 OR4F21 CELA3A RAN METTL15 FAM131C CHL1 OR10G9 ADARB2 CYP21A2 CDKL1 TYW1 PPIP5K1 AOPEP XPO1 CES1 SCN2A OR4Q3 PURG MAFA TMEFF2 YTHDF1 ZBTB18 DYNLL1 KCMF1 SPEF2 OR9G1 SYT7 FLG2 TAS2R19 CCND1 ITPR2 PDPR NIPA1 GOLGA6A MCM10 SAP130 MRPS6 NOXA1 METTL21C TBCE SYCP2L ALDH1A3 CRCP FLVCR2 TCAF2 GGTLC1 NR1D2 KLRC3 TCHH FAM153A TIMM21 ANKH PTPRO CAMK2A TLCD3A APC2 TLX1 PIK3C3 PTX4 OR5M11 ACOT1 DPP6 MYO5A DEFA1 GSTT2B LCE3B EHMT1 MBOAT1 ANXA8L1 LIMS1 CNTN4 RAD54B TYRO3 AHNAK2 ZNF318 NACA NBPF14 PITX1 DACT3 ATP7A LCE3C CIRBP TMEM237 AGRN SSBP3 IFNA17 SKIDA1 PXDC1 AGAP4 ZSCAN21 NCAM2 ACLY MTNR1A VWF SEL1L2 FUT9 MTUS1 GP1BA LMBR1 DEFB104A PRDM15 LILRB3 HLA-DQB1 EFNB2 OR2A7 KAT8 GSC2 KLRC1 PTBP1 DDT FAM120AOS LPCAT1 NFIA MMD2 AMOTL2 SYVN1 LEPR NBR1 SENP2 SAMHD1 KLF11 CSF2RA PRKG1 PSG11 APOL1 PDE4DIP MT-CO1 BSN CPB2 MMP17 MMP23B EZR IFT81 DTD1 PATJ ARFGEF3 VPS13A NELFCD CYTH2 VCX2 FNDC3A HLA-C TAGLN TRIP11 PWWP2B IFITM1 KANK3 IGF2R IL3RA EPPK1 ORM2 PRAMEF22 SRGAP2 FBLIM1 BTBD6 PCDH11X KANSL1 KAT6A KRTAP15-1 ZCCHC14 TUBGCP5 ASCC3 FAM25C RLF NBPF9 KIF15 SPINK14 MYO1B KRT6C NR2F1 BOLA2 MACROD2 GART BRCC3 E2F2 NLRP9 CDC14B ADAMTS13 WWC1 SALL1 CAMK2G CD163L1 ANKRD44 CRYZL1 SLC43A1 PCSK7 SIRPA NLRP11 ADAM17 ZDHHC2 CCL24 CCT3 PHC3 ANKRD20A1 SUN1 ZP4 MICB TNXB C20orf96 NFU1 ABI1 TP53BP2 NFIB MBTD1 USF2 TRNT1 BHLHE41 TDRD9 HERC2 TENM4 ADAMTS20 DENND4A AIFM2 FAM163B CACNA1H RSPH1 DNMT1 PRB1 MAP4K4 HMGB1 SCN4B PALM2AKAP2 PPP3R1 DNAI7 TEX11 FLT4 NOX4 COMMD7 BLOC1S5 HGH1 CNOT2 LTBR EXOC6B KCTD3 NADK2 MAP4K3 ARL17A RABGGTA NETO1 NPAS3 TNS3 RWDD4 OR4P4 URB1 APPL2 IGF2 CTNNA2 SNRNP70 NALCN KRTAP4-1 KLHL2 KCNK9 ANKLE2 VIPR2 ARX ENPP1 GOLGA4 AFG2A IGF2BP2 RPGRIP1 CSF2RB F13A1 BEND7 HRNR CCNE1 PACS2 AJAP1 PITPNB CCNL1 SLC5A10 TRIM71 RASA2 SIRAL2 DCLK1 KANK1 ATP8B4 SHANK1 POTEM ATG4B RELB SLX1B CELF2 KLF2 TCF4 PLEKHO1 KCNN3 CMTM8 EVI5 SPATA31A3 FERMT2 POLR2J AGAP1 AKR1C4 TRERF1 LRRC1 AKAP17A LRBA PLXNA1 SLC44A1 KLF13 CFC1 ZNF717 BRWD1 H2AZ1 PMP22 STAG2 DCHS1 CDK11A PARP6 PMS2 COL18A1 TRIM28 PLEKHD1 STK32C KRTAP4-12 SON WNT4 ZNF253 NAA25 NKX6-2 MAP2K2 USP12 RP1 ASCL3 GPC1 SIM2 KRTAP4-8 RB1 BAIAP2L1 MBOAT4 NKX2-4 MYH10 EDC3 MEX3D GLOD4 PI4K2B MAGEA11 FBN2 IFNAR1 CCNC REEP3 SET SPOCK1 GET4 BRSK2 STK31 AKR1C1 JAZF1 FRG1 P2RY8 PPP2R3B DHRS4L2 CLIC6 LEPROTL1 PJA2 NIPAL2 SHOX CFHR1 GXYLT2 RASA3 C2CD2 LRRC75A NOTCH1 MIER2 SFSWAP DDRGK1 MAP3K10 CCNF TBC1D32 GDPGP1 CRLF3 SOX14 TNC TRPM5 SRPK2 NCS1 ZNF521 UBAC2 MIB2 CUX1 FHIP2A FOXK2 ANO9 INTS3 IL22 EFNA2 C4B CFAP43 LRRC26 CDH20 ATP6AP1 PWWP3A TPD52L2 NAT8 MED13 TTN PCNX1 TAS2R46 NFATC1 CACNA1B LRP1B HCN2 LILRA6 HPS3 SLC12A2 CACNA1I KIR3DL3 COPRS DNASE1L3 CDH2 PARD3B BTAF1 RBFOX2 TNNI2 SSBP2 SMARCA5 ANP32B MICA ERAL1 TJP1 TMPRSS15 AQP12A PRSS3 SPTSSA ARL17B KRT77 NOL10 GNAQ TGFBR1 AIG1 RET VPS9D1 LRR1 TASP1 ASTN1 CSF3R RACK1 CASP5 CCDC88C NEO1 GNL3 LCMT1 B4GALT6 TRIOBP FGF14 RPS6KA5 COMMD3 GRK5 TM9SF3 EPC1 STOX1 KRTAP4-11 SLCO3A1 FGD6 NACC2 ASTE1 GRID1 PDXP EML1 NOS3 SLCO1C1 PSG5 KRTAP4-9 HSPG2 SQOR HES6 MAP2K3 ZBTB14 AVPR1B DAB2IP RGMA ACAP3 TPSAB1 DAZ1 SLC6A8 SLC12A7 ERCC4 POLR3E LTB SDE2 CDKN1C LCE2C MGA PEX5L OLA1 CLEC2B UNC13B NPR1 DLG1 TFG CAMP DCUN1D1 GRIN2D MN1 GAGE8 GPR137B GUCY1A2 CDK2AP1 ZNF276 PI4KA RBPJ PPP1R13B KRT37 IFNL2 CLPSL1 FOXA1 ULK1 STK39 ERO1A WASHC2A CHST8 MRGPRX1 KLF16 DLG2 PRPF19 OR2T4 CCDC178 ZNF443 SDCCAG8 ANO4 NECAB2 ROBO1 GAGE13 PNPLA7 FFAR3 CDC42BPB CUX2 AKR1C2 TMEM63C DOK6 CACNA2D3 GPSM2 TAFA5 KRTAP5-4 BAIAP2 GH2 ZNG1C BCL11B CREB3L2 SCGB1C1 SIDT2 HPRT1 GNA12 OR52N5 TADA3 PRB2 PSMA7 DHRSX PTGER1 ID4 ANKRD30A OSBP2 RFPL4A KCNIP4 DDX5 APEX1 WHR1 KLRC2 TUBB4B OR11H1 CELA3B ZDHHC11 SP9 SLC15A4 AURKC TFAP4 SLC24A5 RXRA PLIN4 MYOZ3 MATR3 CELF4 CUBN DSPP AQP7 EXO5 VCX3B CDHR2 RRBP1 MXI1 IFNA16 AREG APOBEC3B DEFB130A ETV4 NT5DC3 RCAN1 MAGIX UFM1 STXBP3 ZNF519 SLC35F1 SLC13A4 SLC15A3 DGKH KRTAP5-1 PPIAL4A THAP4 ARHGAP15 KRTAP5-2 RNASE3 BCL2 COL11A1 MACROD1 IFT25 KRT38 MAZ SUMO2 SIGLEC15 MRPL42 GNAS LANCL2 AKAP13 QKI SH3PXD2B WDR5 LIPI ZCCHC3 FGF12 TPTE2 TRAF3IP3 IMPA1 SHROOM2 DNAH8 IFNL3 ARID1A SALL3 ADGRE2 DSG2 MED1 CD99 POLE PITPNA DMBT1 CACNA1C MALL VAPA CTBP1 TAS2R43 CSPG5 NLRP3 SLCO1A2 PIP5K1C FRG2 AMFR BCL2L13 FHOD3 HLA-DQA1 MAP1LC3B PAK2 UNC13C AFF2 SMC6 APBA1 CYP2D6 SCNN1A GTPBP6 SMYD2 LMX1B USP17L2 ITGA9 HNRNPCL1 CYSTM1 SMOX VEGFB CCNY HP GRIA4 SLC25A6 AASDH KHSRP NPIPA1 HNRNPUL2 GRHL1 TNRC18 GFRA2 BCO1 SNTB2 CGRRF1 GCM2 ARL13B TRIM73 ASAH2B OTOGL SLC9B1 KIAA1549L KCNMA1 SMC1B BCL7A C9orf153 TNPO1 SH3KBP1 TPSG1 ZNF346 GAREM1 KDM2A EIF3B PIK3R4 LRP5 SMARCA2 CNOT1 DDX4 ADGRG4 PCSK6 PRKD1 LAMC2 KRTAP9-8 C4A OR4C11 SH3RF3 PPP4R1 ORC1 NRDE2 TAF4 SUZ12 CARM1 USP21 CLCN6 SMAD3 ASXL3 CCR5 FBXO45 TCFL5 USP7 TOX3 SOX12 BTNL3 WSB2 FRK IFNA7 FAM13A HSD17B3 LIPA FCGBP RAP1GDS1 XIRP2 IFT140 MAP3K3 KIF2C UPK3BL1 CR1 TMLHE CYP2A6 DMWD ZEB1 CD5 C5 PRDM2 TSPY2 PPP2R5C NIPBL OR4S2 APCDD1 VSTM4 KRT6B ASMT IFI16 CELA2A IMPG1 KCNH5 MYO9B OR4F17 XG AGO2 SIRPB1 FOCAD SBNO2 APOL4 LILRA3 CTRB1 RORC FOXD1 PTK2B BCL11A DAGLB FAM171A1 IGF1R NUP210 SLC3A2

Column: 12864_2015_1479_MOESM1_ESM.xlsx-Supplementary_Table_3-Unnamed_6
Genes (245): NR2F2 AURKC CLEC2B ARID4B PSG9 CLPSL1 ZNF43 LPAR6 GUCY1A2 CPA6 DDX5 CCND1 GLOD4 CDH2 ASAH1 KLF11 ARID1A TBCE IFNAR1 HMGB1 ZBTB14 BCL11B PRKD1 CSF2RA TNRC6A CCL4 CCR5 CUBN FGF12 DCHS1 ZEB1 EFNA2 RPGRIP1 NKX2-4 MAP3K3 PTBP1 MAP2K2 IFNL2 PCDH11X EFNB2 EXOC6B RAPGEF1 MRPS6 ST7 SYT7 CFI CNOT1 CYTH2 KCNMA1 CCL3 ATP6AP1 CSF2RB APBA1 FNDC3A BRCC3 EML1 NOXA1 TRIOBP SLCO1A2 IFT81 SNRNP70 DENND4A PTK2B CELA3B FOXD1 MCM2 PRSS3 TUBB4B SCNN1A EEF1E1 KAT6A MAP2K3 TNXB KCNJ12 RBPJ KRTAP5-1 SPOCK1 TAS2R31 RNASE3 IFT140 ZNF253 LAMC2 ARL17A KRTAP4-11 NLRP3 CNOT2 NLRP11 LMBR1 DSPP CFHR3 C2CD2 SLC43A1 TPSAB1 GPSM2 SYCP2L CCL24 SLC9B1 BRSK2 CACNA1B FFAR3 LRP5 MYO5A SIGLEC15 SNTB2 ANKLE2 SON DAZ1 TMEM237 ABI1 RAD1 VPS9D1 AQP9 PCSK6 ANO9 RWDD4 HPRT1 NLRP9 CSF3R PPP2R3B AKR1C4 HARS2 SUMO2 TAF4 PRPF19 CYP21A2 LTBR AKR1C1 IMPG1 ABL1 KERA KIAA1549L CACNA1C OR4S2 OLA1 LSM14B AKAP13 MED1 OR4Q3 AKAP17A KIF2C EXO5 GART CFHR1 LILRA6 ARX PITPNA BCO1 GRIN2D RET PWWP2B NKAIN2 PI4KA MAGEA11 SMAD3 MN1 SLCO3A1 MIB2 NAA50 FBN2 EDC3 LANCL2 NR2F1 LCE3C GRIA4 OTOA SLCO1C1 SLC25A6 AP2A2 RHCE APLP2 TPGS1 TTN CYSTM1 TYRO3 AFF2 PLIN4 GGTLC1 PRKG1 CACNA1S RB1 GCM2 TOX3 COL11A1 TNS3 RFPL4A MKNK2 DDRGK1 ARFGEF3 POTEH PLEC ENPP1 SULT1A1 CDK11A ANKH GET4 CELA3A TIMM21 NPR1 TRERF1 NALCN CYP2D6 SCN2A ASCC3 BRWD1 ORC1 HCN2 RBFOX2 FERMT2 KAT8 LRBA SIRPA TAS2R19 CDKN1C GAREM1 IFNL3 DNMT1 COMMD3 MAP3K7 ADAMTS13 IFT25 KIF15 DEFA3 MMP23B ZBTB18 DYNLL1 MBOAT4 FHIP2A NFU1 SLC35F1 EXOC1 MUC16 MIP ALDH1A3 TLX1 PALM2AKAP2 VEGFB EIF3B COMMD7 ZNF717 HLA-C FOXK2 TMPRSS15 KRTAP4-1 PRDM15 CLIC5
